Paper: PMC6902666
Source: Rummagene, which extracts columns of genes from supplementary tables. Genes are given as human symbols even where the study used another organism, and not in the table's order.

Column: fj.201900841R.nxml--Mouse_embryonic_fibroblasts
Caption: and the expression of potential upstream regulators using the Ingenuity Pathway Analysis tool (40) (**Table 1**)  List of predicted transcription factors mediating AMPK transcriptional responseNUPR1CREB1TFEBSREBP1Miz-1ATF-4ATF-2TCF-3MITFTAF7LHOXD10HNF-1B
Genes (8): SREBF2 IRF7 FOXO3 SIRT2 SREBF1 STAT4 TP53 TFEB

Column: fj.201900841R.nxml--Mouse_primary_hepatocytes
Genes (8): SREBF1 TAF7L HOXD10 CREB1 TFEB HNF1B NUPR1 MITF
